Gene lists read by software from the paper's tables and supplementary files (Rummagene). Names were converted to human gene symbols, whatever the organism studied; row order is not kept.

Genes (8): ASXL1, CHAT, CHD7, FANCB, FBN1, FLNA, GNAS, KMT2D
Column: MGG3-7-e00796.nxml--Causal_gene

Paper: PMC6625092
